Source: Rummagene, which extracts columns of genes from supplementary tables. Genes are given as human symbols even where the study used another organism, and not in the table's order.

Genes (1236): NDUFAF8, RAD51D, KCNS1, MRPL21, PPP1R27, PRPS1, MOCOS, RRP1, MS4A3, EEF1E1, CALM3, PEMT, ATP5MF, CCL23, PTDSS1, GINS2, RUMY3, MGST2, PLAC8, DNAJC11, MRPL3, MIF, SFXN4, RUBCNL, RIN1, RPS26, RPUSD2, TESC, NOL10, THOC3, SNRPF, GOT2, DHX37, TELO2, TGM5, DNAJA3, H2AC4, RHOBTB1, HAUS7, NUDT7, CAT, MRPL17, CLSTN2, NIP7, PRR22, PRPF4, BCL7A, ALDH18A1, CLTCL1, INTS13, MCM2, ZNHIT2, URB2, MYB, TCP1, NDUFB6, MUC19, MRPL58, CCDC167, MZT2A, PSMB8, THNSL1, KIF26B, HILPDA, CISD1, PSME2, EEF1AKMT4, MRPS33, PINX1, SAMD13, ERAP2, COA7, GNB1L, EIF5A, HGH1, GPT2, SCRIB, MRPS2, FAAP24, PRTN3, TEAD4, NOC4L, MRPL24, NOP14, SYTL1, TNFSF10, CARNMT1, SRSF1, IPO5, NDUFS5, MRPS17, PA2G4, SLFN13, MRPL4, RPP25, ODC1, CSTA, ACADSB, MRPS34, DLX1, SNTB1, IPO4, WDR18, GSG1, COCH, PGM1, PRMT6, ASS1, CTSG, COX7B, TERT, SMN2, B3GNT7, ATAD3B, TRMT61A, GABRA4, CSE1L, H3C11, SLC39A4, OXCT2, CALR, CIBAR1, MEST, EXOSC3, HSPBP1, UTP23, MAD2L1, DDX21, PEBP1, PNPT1, RIOX1, CX3CR1, CHAF1A, TEF, CORO2A, H3C12, GPX7, BCCIP, SNRPC, OTUB2, FKBP7, SLC2A5, FIBCD1, LSM2, PM20D2, EIF3B, YDJC, THBS4, CDPF1, MRM1, PRMT3, FKBP4, AKR7A3, THRA, TTLL12, CHCHD4, HSPD1, LRRC45, GEMIN4, ZNF639, EEF1AKMT1, NDUFB10, AEN, JPT1, ITPRIPL1, DERL3, MTLN, FAH, METTL26, LRR1, SLC35F1, MRPL57, JMJD4, COQ3, SPC24, MSH6, TNN, CENPV, TFAM, H3C13, THEM6, PTPRN2, H2AC14, RPF2, HOXA13, ALDH4A1, HMX2, PDGFD, MRPS26, UQCC3, CENPB, RFLNB, MBLAC2, SFMBT2, H2BC14, HHEX, PYURF, H1-4, FSBP, ANKRD39, BST1, ORC6, NCLN, HSPE1, SLC16A1, GINS1, MT-ATP8, COA4, DECR2, ERLIN1, SLC22A4, NPM3, MARS2, H2BC18, MRPS16, LILRA2, POP7, TIMM23, PLD6, CYFIP2, MLC1, BEX1, PNO1, GRWD1, CCNE2, SIGMAR1, PAFAH1B3, LILRA1, C1QBP, PRPS2, PRDX2, FBXW9, ARPC5L, ZBTB2, NDUFS6, PSMG4, EARS2, COL8A2, ASIC1, UQCR11, WDR3, TSPOAP1, CLMB, SCAMP5, CCNA2, HSD17B8, CDC20, WDR5, VARS1, ITGA4, RIOK1, GTPBP4, TUBB, ZNF556, ANKRD13B, TUBA1C, TCF23, HSPH1, UCHL3, AMOTL1, RPS17, LAS1L, UBE2N, RFC4, ARMC6, BYSL, MNDA, PARD6B, GADD45GIP1, GCFC2, NUP43, NDUFC2, KCNE5, RRP1B, GFUS, P2RY2, DDX49, GDAP1, LIG1, DCAF13, DIS3L, STAMBPL1, GNL3L, MANSC1, EIF5AL1, LRRCC1, DHODH, MCM10, MTERF3, EIF2B3, DHRS9, NUP210, TMEM156, SPEF2, FITM2, THYN1, PHB1, GNPNAT1, DDN, FARSB, H3C7, CA2, ATP6V0E2, TUT1, CENPM, SURF6, SORCS2, MPO, NDUFA3, SIRPB2, MRPL37, USP51, DNPH1, LSM5, NUDT1, SSX2IP, NOC3L, C15orf61, ADCK2, NUFIP1, PSMC3, POLR1E, ABCB10, HMGB1, GALNT3, LETM1, DUT, XRCC3, DDIAS, CBS, UPK3A, EBF3, MCM8, CENPU, NUCB2, NHERF1, TRMT112, NR2C2AP, PTP4A3, DDX55, TCOF1, MTFR2, CENPW, H1-3, ZMYND19, RBM38, CACYBP, TUBA4A, FBF1, MS4A4E, PGAP4, SLX9, FLAD1, TFAP4, CCR2, SUV39H2, ADRB1, RBKS, ZNRF3, GATM, GNL3, WDCP, MOSPD3, MS4A4A, NDUFB7, SLC46A1, PRMT5, QTRT1, CCT2, PODXL2, DDX28, SLC25A19, RTP4, FAIM, LGALS12, CLNS1A, POLR1B, RRM1, BEGAIN, ELANE, MCM7, RABEPK, ERCC6L, CCT4, NUDCD1, PUS1, H4C12, PRKACB, NUCLEOLIN, MRPL19, ABCA2, LDHB, INPP5J, ACAT1, JCAD, NUDC, CCNE1, DPH2, SNRNP25, NDUFAF6, TPD52, IFT56, HNRNPAB, RANBP1, EEF2KMT, ABCF2, PRMT7, SNRPE, BCKDHB, REXO4, ARMH1, PUS7, PCNA, NOC2L, FBXO4, PPIL1, CENPH, RFC5, PPIB, TSN, FAM124A, AP1S3, LAPTM4B, EIF4EBP1, GCAT, SF3B5, HIRIP3, MCAT, MTHFD1, CHCHD7, WDR43, TUFM, TIMM10, PUM3, INKA1, ELOVL3, HAL, DNAJA1, SV2B, SKP2, NXT2, ACY1, MRPL16, RPUSD1, PPP2R1B, IMMP1L, PAQR7, PRLR, TMEM144, ANP32E, MAP4K1, NRSN2, CGREF1, SDF2L1, AGPAT5, MYBL2, PXMP2, GMPS, BABAM2, H4C13, TRUB2, NXF3, LTV1, PGAM1, LIMA1, ZNF442, HIP1R, PPP1R16B, PNP, SLC2A4RG, PTCD1, MEN1, BASP1, EHMT2, NMB, EPHA1, SCLY, CCT7, CDK5R1, MRPS25, STEAP3, VIT, AUNIP, TIMM8A, LRRC34, NUDT21, ATPAF1, PDLIM2, GEMIN2, LGALS9, NREP, IGFBP7, SMYD5, GRPEL1, SEMA3G, EMG1, HMOX2, OSBPL5, FLT3, LARS1, CCDC169, NDUFV1, EXOSC2, MMACHC, LAMP5, POLR1A, ANKRD16, APOO, NIPSNAP1, KNOP1, CDC25A, CEP70, UTP15, RFC2, JPT2, DHFR, PSMG1, IGSF10, H2BC26, SLC25A22, KAT2A, TAF9, SLC43A1, SLC9B2, CLSPN, NOCT, SACK1D, WDR46, ZNF121, PYCR1, PPAT, CRISPLD1, STOML1, MRPL18, ANP32A, ZNF485, IRAG1, MCM3, COX14, NLE1, THOP1, CD302, CFAP298, SRSF8, TBL3, MRPS23, TEDC2, IMP4, COQ2, PER2, SLCO4A1, HS3ST3B1, NAT10, BMP8B, RUVBL1, BCS1L, RPGRIP1L, OXCT1, BATF3, WDHD1, RRS1, ZNF239, L2HGDH, FGFBP3, TIMM21, ZNF512B, PINLYP, KATNB1, OIP5, METTL5, CTU2, HMGN5, PSAT1, AFF3, HMGB3, DKC1, DMAC1, ICMT, MBNL3, AIRIM, SMIM10, ZNF544, ACTR3B, MDH2, PCCB, ATP5MC3, CDC45, NTHL1, MRPL36, MRPS7, SPOCK1, RUVBL2, EMILIN1, SLC22A16, PAK1IP1, COMTD1, CCDC25, CCDC125, NUDT8, DHRS11, TRIM65, CHAC2, SH2D4A, TIMCC, MALSU1, SNAI3, SLC5A6, AIF1, PDSS1, ABHD14A, FARSA, CXCR2, FH, SLC25A15, SLC27A2, NME1, ALG3, HEATR1, ZNF593, HAUS1, MRPL11, FIGNL1, PNPLA1, SAAL1, ZNF829, FAM135B, HES6, WDR90, ATP5MC1, POLD2, SF3B6, TRMT6, CBX2, H2BC13, DNAAF5, NOP58, AGT, TUBA1B, POLR1G, POLE2, RPL26L1, TMEM14B, PPAN, PARP1, NKD2, CHCHD10, MYO7A, LY9, GPR141, MRPS12, FUT7, CITED4, PRKCQ, GAR1, GCDH, POLDIP2, RLIG1, PODXL, FTSJ1, HSD17B10, CACNA2D3, RNASE6, SLIRP, MRTO4, DCTPP1, URB1, IFT57, TRMT10C, HSH2D, EPHX2, MIS18A, MSH2, LZTS1, GPATCH4, ALYREF, TOMM40, SLC35D4, FAM216A, BIK, POLD1, STAR, TSEN2, CYB5R5, SORD, PSMB10, SERBP1, SASS6, TFB2M, LRRC20, TEX15, TGS1, DDX51, MRPL20, PLB1, SLC33A2, POLR1C, MYBBP1A, ZNF749, NOL11, H4C3, EIF5B, EPB41L4B, SRPRB, RGS18, HIGD1A, ADISSP, IRAK1BP1, EXOSC5, PHGDH, NT5DC2, DCPS, SLC7A5, CCT6A, USP18, MEX3D, PYCR3, UTP20, PIGW, LRP3, FAM162A, BCL11A, SLC35F2, SLC19A1, PCBD1, LY6E, IRX3, CORO1A, MANF, KICS2, SSBP1, RHOF, GAPT, HSD11B1, TOMM5, PNPLA4, MACROD1, NT5DC3, KCNK5, TIPIN, XYLB, EAF2, UHRF1, ZNF343, ATAD3A, UBL5, POLR2K, RTL8B, ANAPC15, TONSL, ILF2, COX5B, HTATSF1, AASDHPPT, LMNB2, CCDC138, FAM174C, IMPA2, POLR3K, TWNK, FABP5, THOC7, ENTR1, GCHFR, POLE3, DYNC1I1, NRG4, RCL1, RFC3, KLF15, DTD2, RAC3, FEN1, MAP2K6, H3C10, MTMR1, SESN3, TFR2, NMRAL1, LDHA, G0S2, TRPA1, STIP1, NAA15, CCDC51, SNRPG, RPL7L1, POLR3E, ACSM3, SLA, CKLF, NHP2, TACO1, HELLS, MIPEP, SSB, ERI3, MIX23, POLR2F, SLC25A10, SIMC1, AHSA1, RAD51C, UNG, GTF2H5, GRPEL2, LY75, MCM5, SUSD3, TMEM177, DEPTOR, PROSER2, MTSS2, DDX31, AK2, PFAS, C12orf43, SLBP, CHST4, SNU13, NAXE, POLA2, SRM, ERCC2, PRICKLE1, RCN2, RPP40, SDC2, RPL22L1, PFDN6, KCTD15, TET1, FERMT1, PWP2, ACTL6A, CDCA7, NAE1, CCDC86, CTNNAL1, SEMA3A, C17orf58, ZNF57, SNRPA, GPD1L, NME4, LYZ, KAZN, NDUFAF2, DCAF4, SF3A3, NDC1, ENDOD1, CD93, LSM7, ALDH1B1, NASP, POLR3H, XRCC2, TRIP13, RRP7A, UQCR10, INAVA, UBIAD1, UBE2T, NABP2, ATP5ME, NAA38, SPR, NOP16, ESF1, ANKLE1, PES1, H4C4, MRPL15, MCMDC2, KANK1, PGAM5, CHST10, KBTBD11, AKAP1, BLM, APRT, WRAP53, DHRS4L2, NOL6, FDXACB1, BOLA3, IDNK, TMEM109, TRAF4, NUDT15, IDH2, PCLAF, IFITM2, CCT5, CCDC34, GART, ZBTB47, ITPA, TUBG1, SDHAF3, MAK16, MCM4, AFMID, H4C11, GINS4, RAN, SLC16A7, GINS3, UTP14A, CDC6, SLC37A4, TRAP1, TIMM22, MTARC1, WDR12, RAD54B, F13A1, TMEM9, H2AZ1, CENPX, SLC38A5, PEX10, DUS4L, BOP1, MT-ND6, FBXO21, ONECUT2, H2BC8, CHRNA5, CLUH, ARL5C, SHMT1, SEPHS1, H2AC15, NCDN, RANGAP1, E2F5, B9D1, ARL2, CETN3, SNRPB, PHACTR3, B4GALT2, HDHD5, PDAP1, NUDT16L1, H4C9, POP1, CDCA7L, TOMM34, NMNAT3, DDX18, POLR2I, MECR, SIRPB1, SLC29A4, WDR36, ERP29, TIMM13, MSRB3, CD320, HENMT1, STOML2, HSPA4L, PTPN7, RBFA, CHPT1, ALG14, GAMT, MRM3, EBNA1BP2, PACSIN3, BAG2, GPR160, WDR76, BRI3BP, TIMM9, ORC1, ASPNAT, LYAR, FAM184A, PLTP, CCT3, CAD, NTMT1, NOLC1, SFXN1, H3C1, CIDEB, ALDH5A1, MRPL12, CCDC137, ZNG1C, TMEM106C, CCDC78, S100A8, TRIM14, DHX33, MRPL1, ZBTB9, APOL4, PLD4, ARHGEF6, REEP6, MFNG, DCLRE1A, STMN1, SFXN2, BDH1, ZNF692, CDKN3, UBXN2B, HDDC2, ISG20L2, TSPAN32, TYSND1, RIDA, PRSS57, ST14, DTL, CHEK1, AIMP2, DTYMK, ACRBP, CBR1, MTHFS, PYCR2, TXNDC17, CISD3, GCSH, MEX3A, ADAT2, BZW2, KCNQ5, VAT1L, GAL, ISOC2, MYCBP, PRRG4, TIMM50, NXT1, TIMM8B, SLC29A1, BMP2, H3C2, H4C2, SPNS3, RNF175, MEIOC, AATF, EXO1, ZWINT, NUP155, HSPA9, EIF1AY, PDCD2L, RNASE2, FOXRED2, RTN4IP1, HACD3, NOP2, ZNF480, TRAPPC4, RAB44, SLC39A14, CRACR2A, PLPPR3, LMNB1, NFE2, AQP3, ALKBH2, ERH, CMTM7, C9orf78, HRAS, CABLES2, YARS1, AGMAT, EXOSC4, ZNF114, OGFOD1, NUTF2, WNT6, MYO19, CDK20, MPI, PSMB3, RASGRP2, POLR3G, PMPCA, NKRF, RNASE3, GYG2, BRIX1, BCL2, GLRX5, VAMP8, HPDL, BDH2, GEMIN6, LRRC59, CEP41, PAICS, TSLIG3A, TFDP1, CHLSN, GIMAP6, ME2, MRPL33, UMPS, H1-5, NEXN, PPIH, SNRPD1, FAAP100, SUMO3, POLR1H, NDUFAB1, C8orf33, ZNF670, WDR77, SAPCD2, NFIA, UBTF, HDDC3, PRIM1, GALK1, ABHD11, IFRD2, DSCC1, CYC1, COLGALT1, TOE1, RFK, MYC, P2RY1, UQCRQ, TRUB1, B3GALNT1, HNRNPR, SULT1A1, HSPA8, DNAJC9, NIFK, EBPL, SUPV3L1, ATP23, PLCB4, AKAP7, PUS7L, FBP1, TMEM52B, CEP78, TIMM44, RPIA, PRDX4, TOMM22, VMA21, EXOSC9, CHAF1B, ZNF813, ILDR2, PNPO, RRP9, ZNF551, MRPL13, ATP8B3, WWC1, PRSS12, HK3, H2BC4, NEFH, GGCT, EDA2R, COX8A, PPM1G, PIGU, MYO10, EMB, SLC2A8, SSRP1, PDE7B, ZNF614, KCNA3, ACTB, MCM6, TMEM160, NLRC3, H1-1, RNASEH1, DOHH, NUP35, BEND3, SETMAR, CARD9, TUBE1, CD1D, PDCD11, PSME3, NUP37, TMEM147, PPP1R14B, MRPL35, ST3GAL4, TRAPPC2L, CCDC85B, XPO5, NOP56, FASTKD3, PTPN3, KLHL13, RPA3, SNAPC5, NETO2, PRDX3, IARS1, MSTO1, UQCC2, TSR1, GTF3A, HSP90AB1, COXFA4L2, DBR1, PSMB9, GEMIN5, SYNPO2, COX6C, XTBD1, DUSP23, TP53RK, CBX1, POLR2H, H4C8, SYNPO, RRP15, SLC46A3
Column: mmc3.xlsx-Gene_lists-Unnamed_47

Genes (438): CD36, KCNC3, ST8SIA6, AMY2B, ZNF846, SRD5A1, PFKFB4, HMOX1, SWT1, IFIH1, ZFYVE28, DNAJB2, SERPINI2, TIMP2, OPLAH, C3, HLA-DMA, C2orf92, SIGLEC14, SLC4A8, ITPRIPL2, MPP7, ZNF862, COL7A1, FBXL20, KLHDC8B, CAMK1D, RNF19B, CTSS, ZC3H6, CAPRIN2, LGALS2, ADAMTS2, ANKRA2, LILRB4, LENG8, TBC1D2, ZNF836, ABHD4, CCDC146, VWA5A, IGSF6, LRRC39, YPEL2, BTG2, ISG20, HEXIM1, LDLRAD4, NBPF10, IGFLR1, ZER1, ASAH1, IL13RA1, BCAS3, SNX29, SLC17A5, PREX1, LRRC69, SLC43A2, NLRP1, ADAMDEC1, JAK2, SAT1, SAMD8, MARCHF2, CCNG2, SH3TC1, PATL2, ATOSA, ANO8, LMF1, SEMA6B, CSF2RA, ICAM4, DRC9, CBX7, CFAP70, TCP11L2, SMAD3, TESK2, KCNQ3, PTAFR, MVP, GOLGA8H, JAML, WDR49, GCNA, KCNE3, DDIT4, FTH1, PLXDC2, ANKRD18B, AGPAT4, GOLGA8K, HOXA3, KDM6B, CTSO, CARF, BRD10, NATD1, TRANK1, ITGA6, DNAH1, CFP, ABCC2, RNPC3, KDM3A, GABARAPL1, PDE1B, ZFYVE26, KMT2C, NABP1, WASHC2C, BNIP3L, ZCWPW1, TFE3, CYLD, ADAMTS10, MS4A14, ZMAT1, DENND4C, TP53INP1, TMEM176B, NCOA3, CNNM2, THBS3, VPS9D1, GPNMB, ATOSB, IRF7, THEMIS2, ZBTB20, AGRN, CDK18, RNF213, BCL3, RAB11FIP1, SYTL2, MMP2, PIK3IP1, STAT2, PLK2, RENBP, ABCA5, ADAM28, IL10RA, CSF1R, ZNF688, LEPR, MSC, WDR45, LGALS3, KANTR, TLR8, ZFAND3, TIGAR, TOM1, PLEKHM3, KRCC1, GTF2IRD2B, ATP6V0A1, PPARG, STXBP1, SLFN5, FHDC1, CD86, MANBA, TLR1, TLR6, SAT2, RASD1, SQSTM1, CDK19, DUSP22, SLC35E2B, KCTD7, ITGAX, RBM47, MAP3K8, PNISR, ZSCAN30, NMRK1, MOB3C, NPHP3, EPAS1, ADCY6, BCL6, OTUD1, SERPINF1, HECTD4, MYO1G, PTPRC, BCO2, LMBR1L, CFLAR, FIG4, ACSF2, CHRFAM7A, LRMDA, GPR183, IFT20, TMOD2, CYBRD1, FCGR2B, BLTP1, VAMP4, RIN3, TLR5, RSRP1, SPSB3, NBPF15, DNAAF9, MAPK8IP3, CLHC1, BEST1, SGK1, PTPN14, IGIP, FCAR, KIF13A, METTL25B, COL9A2, COL24A1, GRN, CBFA2T2, PELI2, CCDC159, ABHD8, EVI2A, GADD45B, SMIM14, NAGK, ABCA7, NOD2, MTMR3, GSDMB, CIITA, ERCC6, TEP1, NBPF11, MMP19, TXK, UTY, HCK, WDFY3, BBS9, ARHGEF3, CHD2, FRY, IRF9, AZIN2, ATG14, CTSB, ADCY4, DMXL1, DSC2, PTGER4, CD44, TFEB, KDM7A, SHFL, ANXA4, DUSP10, VAMP1, DORIP1, KIAA0513, POU5F2, PLXNA3, TBX19, FBXO32, GTF2IRD2, ZFYVE16, KANSL1L, ZNF641, AXL, SULF2, FCGR2C, ZNF277, GAS7, GRINA, PRDM1, HBP1, CNTNAP1, HERC3, PSAP, MAP3K12, PPP2R5B, PNRC1, CBLB, GSN, EZH1, DPEP2, REC8, CAPG, C18orf32, PFKFB2, RABAC1, ARHGAP26, CTTNBP2NL, SMPD1, GABARAP, PCMTD1, APBB3, SERAC1, LACTB, CAST, DAPK1, PAQR8, FGL2, IL3RA, P2RX7, PMEPA1, DAPP1, MAP1LC3A, H1-0, CTSK, ZBTB4, GSTM2, HLA-DMB, ACVR1, POU2F2, RPS6KA2, TOM1L2, SSBP2, NBPF12, LRRC28, NFKB2, NBPF14, ITPR2, PLD1, ZMAT3, RBM44, MYO15B, SYCP2, ABTB1, H2AC7, TBC1D17, FOXO1, BIRC3, PLD2, AHNAK, HLA-F, CLIP2, APOLD1, ANKRD10, CALCOCO1, VPS13C, RSPH3, TMEM106A, PPM1M, IFI16, MIEF2, TSGA10, RTL5, MTSS1, MXD4, RASA4B, SERPINI1, SLC67A1, PCLO, VPS13B, RELB, PILRA, APLF, SLITRK4, ACAD11, CCDC17, UTS2, NAV1, TNFSF14, YPEL5, PABIR3, SH2D3C, REPS2, CRTC1, MARK4, RIN2, RNF130, DNASE1, BAIAP2, SLC15A3, SYNE1, YPEL3, GADD45G, BMF, DPYSL3, SMAD7, C11orf68, TMEM63A, CHI3L1, NEU1, CCDC191, MBD5, SPMIP4, RNF144B, ALOX5, HERPUD2, PLEKHO1, ITGAM, HEATR5B, NBPF1, BTBD8, PHLDA1, DST, B3GALT4, TICAM1, CREBRF, KLHL24, ADAM8, JUP, ATXN1, ARC, STX7, NEK8, TRIM52, DNASE2, RALGAPA2, ERO1B, OGT, DTX4, RHOC, FCGRT, VPS8, SLCO3A1, C9orf72, SOS2, PRCP, RIGI, RNF215, CYTH4, BMPR2, P2RX1, SKIL, ATP7A, CCDC30, SERTAD1, TRPM4, FERMT3
Column: mmc3.xlsx-Gene_lists-Unnamed_49

Genes (496): H3C2, SPC24, GAL, STMN1, H3C1, SHMT1, ALDH18A1, PNPLA1, GLRX5, FAM184A, CDCA7L, TUBA1C, TONSL, HMGB1, ST14, SLIRP, SRSF1, SPR, ISOC2, CCT7, NDUFS5, LMNB2, MCM3, FOXRED2, NDUFB6, TRPA1, DTL, SH2D4A, RRM1, SLC37A4, FARSA, SLC19A1, TUBG1, ITPRIPL1, PSMG1, CCT5, CBX2, EIF5A, POLD1, NXT1, MCM10, DNAJA1, AHSA1, EEF1AKMT4, LRRC20, FAM135B, PRTN3, STIP1, CCDC34, TIPIN, RPA3, FIGNL1, UNG, NDUFAF2, EXOSC9, ZWINT, JPT1, SLC38A5, WDR76, H4C8, TRAF4, H2AC14, SNRNP25, NUP37, SETMAR, ICMT, BEX1, NOC4L, MEX3D, POLR3K, COXFA4L2, RRP7A, HSD11B1, JPT2, RBM38, NPM3, POLR3G, CD320, MTHFD1, CCNE1, LRRC34, RANGAP1, CLSPN, LZTS1, ERCC6L, VARS1, PDSS1, TEX15, TFAM, CDC25A, MYBL2, MRPS12, H2BC4, SLC7A5, H3C13, OIP5, TOMM40, CCT6A, NDUFS6, CTNNAL1, SLC25A10, H2BC13, PLD6, NAE1, SLC35F1, SNRPF, HMX2, MCM4, BLM, CALR, THOP1, TEAD4, PA2G4, EIF4EBP1, UHRF1, PODXL, CCDC167, POP7, PXMP2, CDKN3, HIRIP3, MIX23, SAAL1, BAG2, PDE7B, MAD2L1, ALYREF, CHEK1, ANP32E, MYO19, CHAF1A, TMEM109, TUBA1B, GINS2, RPL22L1, CEP78, TUBB, PGAM1, HSPA9, OXCT2, HPDL, SNRPB, MT-ND6, DCTPP1, DPH2, PRDX4, AGMAT, CHAF1B, KAZN, HSPA4L, FAIM, MRPL12, PSMB3, TEDC2, PSAT1, RUVBL2, NDC1, HIGD1A, HACD3, B3GALNT1, LRRCC1, NASP, FERMT1, IPO4, APOL4, SASS6, SNRPD1, TCOF1, RFC5, TSR1, HSPE1, CENPM, MCM8, RAC3, EBF3, PODXL2, ALG14, ZNF114, WDR18, PRIM1, HIP1R, G0S2, LRRC45, H2AC4, PSMC3, TIMCC, MCM2, EEF1AKMT1, PPIB, KATNB1, DDX21, NUP35, RANBP1, GRWD1, H3C12, HSPH1, CCDC137, MEX3A, INPP5J, CHST4, MCM5, MRPL17, PHGDH, H3C10, GEMIN5, NUP155, USP51, CDC20, ATP6V0E2, SDF2L1, EIF5B, SFXN1, MANF, HSP90AB1, MRTO4, RUMY3, LY6E, FBF1, WRAP53, POP1, CCDC138, DDN, TELO2, CHAC2, PWP2, PYCR1, BOP1, INAVA, CACYBP, MPO, KCNK5, GINS3, FABP5, TIMM21, IARS1, CBS, EXO1, DNAAF5, H4C11, ENDOD1, GCAT, EEF1E1, TMEM106C, NDUFAB1, NHP2, CENPW, H1-5, CENPV, FEN1, PDAP1, PRKCQ, RRS1, P2RY1, DHFR, RFC4, ZNF239, TRIP13, MAK16, HNRNPAB, BATF3, ACY1, H3C11, H1-1, NUFIP1, POLE3, H3C7, GCSH, SACK1D, GEMIN4, ZNF829, PFAS, TIMM10, PHB1, UQCC2, MIS18A, PPP1R27, H2BC14, SLC39A14, PNO1, WDHD1, GNPNAT1, AMOTL1, PYCR3, NME1, TOMM5, MIF, DHRS11, LRR1, BOLA3, THOC3, EPB41L4B, POLA2, ZNF670, SRM, FBXO21, POLE2, PRPS2, GINS4, CSE1L, POLD2, BRIX1, H4C12, CENPX, VAT1L, TCP1, DOHH, MSH6, H2BC26, PGAM5, CDK5R1, EBNA1BP2, NUDT8, MTSS2, PCNA, PPP1R16B, SLC35D4, FKBP4, H4C2, PTPN3, ANKRD13B, MT-ATP8, COMTD1, H2AC15, TFDP1, MCM7, SMYD5, CDC45, GINS1, CDC6, MEIOC, DSCC1, MRPL13, NIP7, PAICS, PGAP4, POLR2I, NT5DC2, EMILIN1, DTYMK, ABCF2, COQ3, PPIL1, CENPU, WWC1, SEPHS1, H4C4, BMP8B, H4C9, TUBA4A, NEFH, NTHL1, UBE2T, C1QBP, NRSN2, GALK1, CENPH, RFC3, GRPEL2, CHRNA5, LYAR, TIMM50, CCT2, BEND3, IFRD2, DERL3, ATP5MC1, NETO2, NUDT1, ORC6, SLCO4A1, SIGMAR1, ERH, GDAP1, HSPA8, TOE1, ASIC1, ILF2, PCLAF, TACO1, GPT2, NUDC, ARPC5L, IFT56, RPP25, SNRPC, POLR1G, NLE1, CCDC86, PSME3, DDIAS, CABLES2, KCNS1, NEXN, MTFR2, LSM5, UTP15, SLBP, LIG1, PACSIN3, CHCHD4, SLC16A1, CCNA2, LAS1L, ZMYND19, CCNE2, LMNB1, GADD45GIP1, ORC1, TXNDC17, LAPTM4B, FAAP24, DUT, SSRP1, HMGN5, NR2C2AP, RHOF, OXCT1, HELLS, YARS1, NUTF2, KCTD15, SNRPG, NOLC1, AUNIP, H2BC18, PUS7, TIMM8A, HNRNPR, ONECUT2, XRCC3, NUCLEOLIN, RAN, H1-3, MSH2, RUVBL1, MRPS2, WDR90, FSBP, FUT7, FAM124A, SORCS2, LDHA, H4C13, STOML2, PINX1, LRRC59, PEMT, PPIH, HSPD1, HMGB3, SKP2, CRISPLD1, GAMT, RAD51C, GAR1, NUDT15, UTP20, NUDT21, DLX1, C8orf33, RFC2, COCH, ATP5MF, MS4A3, PIGW, MCM6, L2HGDH, PAFAH1B3, UQCRQ, ABCA2, SUV39H2, B4GALT2, TERT, H4C3, RFLNB, PPP1R14B, H2AZ1, ZNRF3, H2BC8, PRPS1, MRPL20, CHCHD7, RAD54B, ACTL6A, MLC1, MYO10, SAPCD2, XRCC2, MOCOS, ODC1, RRP9, DNAJC9, APOO, HSPBP1, RIOX1, ATAD3A
Column: mmc3.xlsx-Gene_lists-Unnamed_51

Genes (381): AP1S2, TOB1, LACTB, PDE4DIP, TIPE1, TCP11L2, IL10RA, DUSP4, UST, STARD9, TNFRSF14, CHST2, NMT2, SLC4A8, PPIF, MMP9, ATG9A, RYBP, ARAP1, ARMC2, CD83, FOSB, LGALS2, KDM6B, NFE2L2, IER3, CCL3L1, NCF2, IGSF6, SGMS1, DUSP10, AGRN, TLR5, FLOT1, DPYSL2, TRIM38, ATP6V1B2, FNDC3B, OSBPL11, LBH, ERBIN, TSC22D1, ZMIZ1, NUAK1, CADM1, LILRA6, DUSP22, MTMR10, SMAD3, KIF13A, FGL2, TPST1, PPARD, RNF103, ZNF704, ADAM28, MYADM, SUMO4, IFFO2, NBPF14, STK17A, ZCCHC14, KLC1, THBS1, ENPP2, SEC14L1, KIAA1614, TPPP3, RERE, ZNF697, GMPR, VIM, FTH1, TAPT1, DPYSL3, NFKB1, IFNGR2, NCF1, ABTB2, PTPRE, NRP2, ZFAND5, P2RX1, AMPD3, SLC6A6, TIGAR, PAQR5, SLC12A8, AKT3, KLF4, VAMP1, SMG7, WASL, RNF217, KLF6, STX11, LHFPL2, ARID3B, PLEKHO1, IRF1, FAM151B, GPR137B, EMP3, SIK3, STX1A, RIN2, PKIG, RFX2, WDR26, AGPAT4, FOS, RIPK2, SMAD7, ANO8, EHBP1L1, C1orf21, TRPV2, YPEL3, LMNA, BNIP3L, SGSH, PIM1, EGR2, IL1B, ACSS2, RAB27B, IL3RA, ATP6V0A1, COL24A1, RGCC, DENND4C, ARL15, TRIP4, ADAMTS10, SOCS1, ZNF703, VPS8, KDM3A, TNFRSF10B, CUX1, TANK, BCL3, UBL3, RAPH1, PTGER4, EGR3, JAML, ZCWPW2, FCER2, REL, PHF21A, TTYH3, EXT1, PTPN6, UBXN7, ME1, LONRF1, ICAM1, LACC1, CARF, EGLN3, TLR7, CLHC1, MUC1, SDC3, SMOX, RASA4B, AK5, ZSWIM6, NOTCH2, BTBD8, SRGAP2B, ADAP1, IER2, CAMSAP2, TTLL4, CSF1, SOCS3, PHLDA3, CYP51A1, LPAR1, SYNJ2, CLIP2, PDE4A, PLD1, F3, MAD1L1, MGAT4B, GPR68, WIPI1, ITGA6, RNF19B, RFFL, ALOX5, MYO9B, CYTH3, ATXN1, HELZ2, ABHD17C, STX7, TRPM4, TIPE3, ZFP36L1, RAB11FIP1, ACP5, TMEM87B, PAQR8, FOXO3, PPM1M, BCAS3, KLF2, HCK, FERMT3, STARD13, GTF2IRD2B, MAP3K14, MTSS1, TNFSF14, SMG6, MAP1LC3B, TG, ABCA1, SGK1, TTC28, WWP1, SRGAP2C, LYN, TBC1D4, GPRC5C, DTNBP1, ZBTB10, CAMK2D, GADD45B, ABTB1, GABRR2, ABCC1, SH3PXD2B, CYTH4, SLC67A1, FMNL3, ANXA1, SNX33, CAMKV, C9orf72, ARHGAP31, RGS1, SULF2, FCGR2C, TGFBR1, S100A10, RNPC3, CIITA, GPR183, TMEM63B, ABHD6, CD36, GTF2IRD2, KANSL1L, TPCN2, CD86, CD46, NCOR2, TMEM117, SBF2, FLCN, PTGS2, VPS13B, YPEL2, CSF1R, GABARAPL1, GAS7, CRLF2, CLIP1, IQSEC1, SNX9, PIP5K1C, BACH1, FILIP1L, ARHGAP26, MMP14, PTPRC, ST3GAL2, ATP10A, SPHK1, POLR2J3, PHACTR1, MAFB, RABGAP1L, EPAS1, SASH1, UPP1, BHLHE40, DSTYK, CCL4L2, NCOA7, ZFHX3, TAB2, SLC7A7, ADORA2B, GCLM, ZNF318, RGL1, NFATC1, HTR7, IL7R, AHR, ABCA7, TET2, NEDD9, CTSB, TLK1, DMXL2, PTPRJ, CHST7, ZSWIM4, TMEM63A, SUPT3H, CAPG, SMIM14, DUSP16, CFP, MBNL2, NCOA3, TP53INP2, SNAI1, SLC9A1, ITPR2, RAB4B, NR5A2, EPB41L2, RFX7, ANKRD33B, NAMPT, NBPF10, PREX1, ACER3, LRCH1, RALGAPA2, HIVEP1, NAGK, UBE2V1, AHRR, SLC45A3, WBP1L, PHLDA1, TCF7L2, MAST2, EIF1, RASGRF1, CYP1B1, TRIB1, ASAP1, CD82, CCL2, ARHGAP10, RIN3, IRF2, ZFYVE28, HES1, MYO6, PILRA, ADAM8, TREM1, RGS2, INHBA, PTPN14, GHRL, CNNM4, ADAMDEC1, ZFYVE16, WDR19, FCGR2B, NID1, DAPK1, CDK19, SERPINI2, MYOF, ZFYVE9, DNAJB2, DENND5A, ATP9B
Column: mmc3.xlsx-Gene_lists-Unnamed_53

Genes (197): SRSF1, SFXN4, TNFSF10, NETO2, CRACR2A, NUFIP1, NCLN, CCDC169, MYO7A, UQCR10, PINX1, FERMT1, RPP25, SORCS2, UCHL3, CSTA, ARL5C, TOE1, HTATSF1, STAR, SLC35D4, PNPLA1, HSPA9, UBE2N, ST3GAL4, MRPS33, TMEM52B, TRIP13, WDR5, C17orf58, CACNA2D3, MTHFS, SLA, OSBPL5, UQCR11, TMEM14B, KCNK5, HSPA8, NUP210, SLC2A8, UBXN2B, SLC35F1, CDC25A, BATF3, LRRC20, ABCB10, IGFBP7, NAT10, RGS18, UTP20, PLAC8, UMPS, BCKDHB, RRP1B, IGSF10, CCNE2, FBP1, NXT1, PDGFD, THEM6, TRUB1, SIRPB1, SLC39A14, MBLAC2, HSPA4L, AK2, MTMR1, TSPAN32, PRMT7, GINS3, NUDT21, BLM, GOT2, WDR18, PNO1, CDC6, RCL1, PARP1, NFE2, NFIA, ESF1, IRAK1BP1, CAT, PDLIM2, TPD52, CALM3, BCL2, PCBD1, MSRB3, SLC2A5, PSMG1, B3GALNT1, SLCO4A1, TIMM44, PPP1R27, TSLIG3A, DEPTOR, WDR43, STEAP3, TRAP1, SETMAR, CEP78, NOC4L, MALSU1, GTF3A, WDR3, CCR2, NREP, BRI3BP, ACRBP, ABCA2, KCNQ5, CENPW, MRPL57, RNF175, CCL23, BCL11A, SLC25A15, ZNF593, MYB, GTF2H5, TFAM, UBE2T, HSH2D, NUCB2, MYO10, GCSH, PTPRN2, IPO5, PRPS2, PRLR, HMOX2, S100A8, SSX2IP, ZBTB9, MPI, MBNL3, RPIA, ZNF692, ADRB1, TRMT6, RTP4, RRP9, SDC2, GCFC2, BEND3, TFAP4, SEPHS1, MRPL15, SH2D4A, UPK3A, TERT, POLR1A, TMEM177, MUC19, WDR36, SPEF2, TRAF4, NUDT7, HK3, AKAP7, HS3ST3B1, TSR1, OXCT1, TRAPPC2L, FAM135B, DHRS11, MAK16, FABP5, SF3B6, SMYD5, NUP43, MOSPD3, USP18, LRRCC1, LMNB1, KIF26B, MRPL36, PSAT1, NTMT1, SRM, RNASE2, PDAP1, CTSG, RFC2, DNAJC11, PLPPR3, PRSS57, PDE7B, SESN3, MAP4K1, CD320, GPX7, SPNS3, MRPL1, ADCK2, ZNRF3
Column: mmc3.xlsx-Gene_lists-Unnamed_55

Paper: PMC11024925 (part 5 of 7)
